Source: Rummagene, which extracts columns of genes from supplementary tables. Genes are given as human symbols even where the study used another organism, and not in the table's order.

Genes (8): SELL, CD8A, CD19, FCGR1A, NCAM1, PTPRC, CD14, CD4
Column: Table_1.DOCX-0-Antibody
Caption: by Ficoll (Sigma-Aldrich Corp., St. Louis, MO, USA) density gradient centrifugation. For flow cytometry, **1**  Click here for additional data file

Paper: PMC6117415
